Paper: PMC4375971
Source: Rummagene, which extracts columns of genes from supplementary tables. Genes are given as human symbols even where the study used another organism, and not in the table's order.

Column: peerj-03-856.pdf-1-Unnamed_0
Genes (36): CAPN10 ANKRD26 ACADVL AGRP ADRA2A BBS1 CHGA ALMS1 AR DDIT3 BBS7 APOB ADRA1B ANGPTL6 ASIP BBS4 APOE ADARB1 AEBP1 ADRB3 BDNF APOC3 ADRB2 CLOCK BRS3 CCKBR CDH2 ADRB1 CORIN ATXN2 CAV3 BBS2 BRD2 AQP7 CEP19 CARTPT

Column: peerj-03-856.pdf-3-Unnamed_0
Genes (36): PRLHR GPR39 GRP FABP4 GNB3 GPD2 GDF3 DPT FTO KCNJ5 DIO2 FOXO3 CYP19A1 GNAS GHR GPR26 GFPT1 DRD3 C1QTNF9 GRM8 CRH NPBWR1 FSHR DGAT1 GHRH GPX1 FOXA2 GCK SLC27A4 CSF2 FFAR4 GAST GRPR ESR1 ECSCR FOXO1

Column: peerj-03-856.pdf-5-Unnamed_0
Genes (32): IL18 MPO MC4R IDH1 KRAS IRS1 MMP11 LSR MC3R MKKS MMP19 IFRD1 MFAP2 MAS1 HRH3 MEST LPIN1 IL6 IRS2 HRH1 KSR2 LIPC LEPR HDC INSR MAGEL2 KCNJ11 KDM3A ICAM1 LEP HTR2C MED13

Column: peerj-03-856.pdf-7-Unnamed_0
Genes (29): PCYT2 NPC1 NR5A1 PPIF NPY2R PLSCR1 PCSK1 OGG1 NPY PPARG PCK1 PPARA NPY5R NTSR1 PGP PHB1 OMA1 NPB NPY1R PARP1 NBEA NEIL1 NHLH2 NMU PLSCR3 PPARGC1A PEG3 POMC OXT

Column: peerj-03-856.pdf-9-Unnamed_0
Genes (31): TNF SPARC SIRT6 SOCS3 PYY RAI1 SOCS1 REN RETN RPGRIP1L THRA DLK1 STAT3 TRPV4 PTPN11 IFRD1 SLC2A4 SLC6A1 SELENOM TUB PRLH SDC1 PRKCQ NR0B2 SFRP1 PROX1 DDI2 SAR1B STAT5B SIM1 PRL

Column: peerj-03-856.pdf-11-Unnamed_0
Genes (8): ZFP90 WDTC1 TXNIP UCP1 SLC30A7 XDH ZEB1 VDR

Column: peerj-03-856.pdf-15-Table_2_List_of_genes_and_SNPs_associated_with_body_mass_index_BMI_or_binary_obesity_from_genome-wide_association_studies_GWAS
Genes (21): AGBL4 ETV5 ERBB4 CDKAL1 FAIM2 CADM2 ELAVL4 CALCR ETS2 ADCY9 CCDC171 BDNF BABAM2 FIGN ASB4 CADM1 CBLN1 CLIP1 EHBP1 FANCL FHIT

Column: peerj-03-856.pdf-16-GeneSNPsChrom_PhenotypeReference
Genes (13): HNF4G HHIP HMGA1 HOXB5 GIPR GNPDA2 GRID1 HS6ST3 GRP HIF1AN GNAT2 GP2 GBE1

Column: peerj-03-856.pdf-18-GeneSNPsChrom_PhenotypeReference
Genes (12): LINGO2 KCNK3 LPIN2 MAF KCTD15 MAP2K5 LRP1B KLF9 MC4R KCNMA1 LMX1B LEPR

Column: peerj-03-856.pdf-20-GeneSNPsChrom_PhenotypeReference
Genes (18): PRKCH MTIF3 RABEP1 NLRC3 NPC1 PCSK1 NTRK2 PACS1 QPCTL OLFM4 NRXN3 PTBP2 NEGR1 NAV1 PRKN POMC PRKD1 MTCH2

Column: peerj-03-856.pdf-22-GeneSNPsChrom_PhenotypeReference
Genes (16): TCF7L2 SEC16B SLC39A8 RPTOR STXBP6 TNKS TLR4 SH2B1 RASA2 TFAP2B TMEM18 TMEM160 RARB RPL27A TAL1 SDCCAG8

Column: peerj-03-856.pdf-24-TNNI3K
Genes (6): ZBTB10 TUB ZZZ3 APOC1 ZNF608 UBE2E3
